Gene lists read by software from the paper's tables and supplementary files (Rummagene). Names were converted to human gene symbols, whatever the organism studied; row order is not kept.

Genes (5): FYN HEATR6 LRRK2 SNCA VPS13C
Column: 41531_2023_Article_456.nxml--Nearest_gene
Caption: In the replication cohort, **1**  Association results of eight genome-wide significant variants in combined analysisNUCKS1/RAB29SNCAFYNLRRK2VPS13CHEATR6

Paper: PMC9911746
